Paper: PMC7305236
Gene lists read by software from the paper's tables and supplementary files (Rummagene). Names were converted to human gene symbols, whatever the organism studied; row order is not kept.

Column: 41467_2020_16664_MOESM4_ESM.xlsx-fig_2-Figure_2; 41467_2020_16664_MOESM4_ESM.xlsx-fig_S2a-Unnamed_1
Genes (20): CXCR1 CCR3 ACKR3 CCR5 ACKR4 CCR4 CCR8 CXCR6 CCR2 CXCR2 CCR1 CCR10 CXCR5 CCR7 CCR6 CCR9 CX3CR1 XCR1 CXCR4 ACKR2

Column: 41467_2020_16664_MOESM4_ESM.xlsx-fig_4d-Unnamed_1
Genes (21): CXCR4 ACKR3 CCR3 CCR1 CXCR2 CCR7 ACKR2 CXCR5 CCR5 CCR2 CCR6 CX3CR1 CCR10 ACKR1 CCR9 CXCR6 XCL1 CXCR1 ACKR4 CCR4 CCR8

Column: 41467_2020_16664_MOESM4_ESM.xlsx-fig_7a-Unnamed_1
Genes (5): OPRL1 OPRD1 OPRM1 OPRK1 ACKR3

Column: 41467_2020_16664_MOESM4_ESM.xlsx-statistics_Fig4d-Unnamed_6
Genes (20): CXCR5 ACKR3 CCR2 ACKR4 CXCR6 CCR8 XCL1 CCR7 CX3CR1 ACKR2 CCR1 CCR6 CCR3 CXCR2 CCR10 CXCR1 CXCR4 CCR4 CCR5 CCR9
